Paper: PMC13792846
Source: Rummagene, which extracts columns of genes from supplementary tables. Genes are given as human symbols even where the study used another organism, and not in the table's order.

Column: gkag1187_supplemental_file.pdf-41-Unnamed_0
Genes (6): C4A C6 C2 C3 C5 ID1
